Source: Rummagene, which extracts columns of genes from supplementary tables. Genes are given as human symbols even where the study used another organism, and not in the table's order.

Genes (5): COQ8A, DNM1L, NDUFB3, PPT1, SERPINA1
Column: MCS003673Ass.nxml--Gene
Caption: all previous pathogenic de novo events were found to affect the middle domain (Supplemental **Table 1**)  Carrier status and variants of unknown significance detected on the patient's whole-exome sequencingDNM1LPPT1ADCK3NDUFB3SERPINA1

Paper: PMC6549558
